Paper: PMC12525964
Gene lists read by software from the paper's tables and supplementary files (Rummagene). Names were converted to human gene symbols, whatever the organism studied; row order is not kept.

Column: materials-18-04474.nxml-Table_2-Gasket_Variant
Genes (5): BAG6, CLIC1, C6orf47, PRB3, GPANK1
